Gene lists read by software from the paper's tables and supplementary files (Rummagene). Names were converted to human gene symbols, whatever the organism studied; row order is not kept.

Genes (7): ACTB HSPA5 HMOX1 DDIT3 NQO1 BCL2 BAX
Column: ajas-20-0349.nxml--Gene
Caption: Taq II (TaKaRa Biotechnology, Kusatsu, Japan). Primers used for quantitative PCR are shown in **Table 1**  Sequences of primers used for real-time polymerase chain reaction amplificationXBP1sGRP78CHOPBAXBCL2NRF2HO-1NQO1ACTB

Paper: PMC8100485
